Source: Rummagene, which extracts columns of genes from supplementary tables. Genes are given as human symbols even where the study used another organism, and not in the table's order.

Genes (46): TNFSF12 TNFSF15 TNFRSF18 TNFRSF12A TNFRSF19 NGFR TNFRSF11B CD40LG TNFRSF1A FASLG TNFSF4 TNFSF11 TNFRSF13B TNFRSF9 TNFRSF4 TNFSF18 TNFSF9 TNFRSF13C CD40 TNFSF13 LTB TNFRSF10C TNFRSF14 LTBR TNFRSF10A TNFSF13B TNFRSF25 RELT CD27 TNFRSF21 TNFRSF8 TNF FAS TNFRSF10D EDA LTA EDA2R TNFRSF11A TNFSF14 TNFRSF10B TNFRSF1B TNFSF8 CD70 TNFSF10 TNFRSF17 EDAR
Column: mmc3.xlsx-Sheet1-TCGA; mmc3.xlsx-Sheet1-Rembrandt

Genes (46): TNFRSF11B TNFRSF8 TNFRSF10D TNFRSF11A EDAR TNFSF18 LTB NGFR TNFRSF18 TNFRSF10B TNFSF13 EDA TNFSF14 FASLG TNFSF12 RELT CD27 TNFSF10 TNFSF9 TNF LTBR TNFRSF6B TNFRSF13C TNFSF13B TNFRSF21 LTA TNFRSF25 TNFSF15 CD70 TNFRSF13B TNFRSF14 TNFRSF10C TNFRSF1B TNFRSF12A TNFSF4 TNFRSF1A TNFRSF10A TNFSF8 TNFRSF19 EDA2R CD40 TNFRSF9 FAS TNFRSF4 CD40LG TNFRSF17
Column: mmc3.xlsx-Sheet1-CGGA

Paper: PMC10979244
